Paper: PMC11660928
Gene lists read by software from the paper's tables and supplementary files (Rummagene). Names were converted to human gene symbols, whatever the organism studied; row order is not kept.

Column: 13059_2024_3460_MOESM2_ESM.xlsx-Overlap_FC_RT_H3_1_A-Unnamed_6
Genes (238): ABCA1, ACTR3, ADAMTS16, ADAMTS6, ADRA1B, AGAP1, ALCAM, ALPK2, ALPP, ALX1, AMIGO2, ANK1, ANXA3, ARHGDIB, ARLN, ASIC2, ASTN2, ATP6V1H, BEND6, BICD1, CADM2, CALD1, CAPN6, CCDC80, CCDC81, CCNG1, CD274, CDH23, CDHR1, CDK15, CFAP95, CHN2, CLDN2, CNTN1, COL19A1, CPNE4, CPVL, CRIM1, CSGALNACT1, CSRNP3, CTTNBP2NL, DCBLD1, DCBLD2, DGKG, DHRS3, DISC1, DLX5, DOCK2, DPF3, DSCAML1, DST, DUSP6, DYNC1I1, E2F8, EDN1, EDN3, EFNB2, ENC1, ENOX1, ENPP6, EPG5, ERBIN, ESYT2, EYA1, F2RL1, F3, FAM89A, FCHO1, FECH, FEZ2, FGF2, FHIT, FOXN3, FOXN4, FREM1, FSTL5, FXYD6, GALNT15, GALNT18, GAREM1, GAS1, GAS7, GNG12, GPRIN3, GRAMD1B, HACD1, HHIP, HOMER1, HOXA3, HOXA9, HOXD1, HOXD4, HOXD9, HRH2, HS6ST2, HUNK, IGF2BP1, IGSF3, IKBIP, IKZF2, IL10RA, IL33R, IRS1, KCNB2, KCNC1, KCNJ2, KCNK5, KDR, KIF16B, KIF19, KLF7, KLF9, KLHL14, L3MBTL4, LAMA1, LGI2, LGI4, LHFPL3, LIMS1, LINGO1, LONRF1, LOXL2, LRRK2, LXN, LYPD6, LYPD6B, MALT1, MAMDC2, MAP3K15, MBNL3, MCTP2, MED30, MGAT4A, MORC4, MTCL1, MTSS1, NEK10, NELL2, NFIA, NOX4, NRAP, NRN1, NT5DC3, NTRK2, NWD2, OPCML, PAG1, PAIP2B, PALLD, PAPPA, PCDH7, PCYT1B, PDCD1LG2, PDE10A, PDE1C, PDE5A, PDGFD, PDLIM1, PDZD2, PF4V1, PGRMC2, PHACTR3, PHKB, PHLDB2, PIK3C3, PKP2, PLAT, PPFIA4, PPP1R12A, PRAG1, PRR15, PRR5L, PTPN21, PYGB, PZP, RAI14, RAP1GDS1, RAPGEF5, RASGRF2, RERG, RGS20, RNF125, RNF152, RNF17, RNF43, RPS6KA5, RSPO2, SEMA4D, SEPTIN4, SFRP1, SH3RF1, SHANK1, SHANK2, SLC14A1, SLC1A3, SLC20A2, SLC7A11, SLC8A1, SNX10, SOX5, SPARC, ST8SIA1, ST8SIA6, STAB2, SUSD1, SYNDIG1, SYNPO2, SYT3, TAF1A, TAPT1, TBCK, TEK, TFPI, TGFB2, THRB, TMEM117, TMEM132D, TMEM51, TMPRSS13, TNFRSF10A, TNFSF18, TNFSF4, TNN, TNR, TP73, TPD52, TSHZ1, TSPAN5, TSPAN7, UNC5C, VIT, WNK2, WNT2B, ZBED2, ZBTB7C, ZNF648, ZNF704, ZNF827

Column: 13059_2024_3460_MOESM2_ESM.xlsx-Overlap_FC_RT_H3_3_A-Unnamed_2
Genes (369): ABCA13, ACADL, ADAMTS16, ADAMTS20, ADARB1, ADCYAP1R1, ADGRB1, ADGRB3, ADRA1B, AFP, AGAP1, AGT, AK4, AKAP6, ALCAM, ALDH5A1, ALPP, AMIGO2, ANAPC13, ANK2, ANKRD1, ANO10, ANO4, AP2B1, AP3B1, ARHGEF6, ARID5B, ARLN, ASPHD2, ASTN1, ASXL3, ATOX1, ATP2B2, ATP7A, ATP8B1, B3GAT1, BEND5, BICC1, BIRC2, BMP7, BPI, BRINP2, BTBD17, C1QTNF3, C1orf115, C1orf21, C1orf94, C6orf118, C7, CA8, CACHD1, CACNA2D3, CACNB4, CACNG8, CADPS2, CAST, CBLN1, CCND1, CCSER2, CD2AP, CD53, CER1, CHD7, CHN2, CHRM3, CHST11, CLDN2, CMTM8, COL18A1, COL19A1, COL20A1, COL8A1, CPVL, CRHBP, CRIM1, CSGALNACT1, CSMD2, CSRNP3, CTNNA3, CTTN, CTTNBP2NL, DAAM1, DCBLD2, DCC, DGKB, DHRS2, DHRS3, DIO2, DISP3, DLG2, DLGAP1, DNAH3, DOCK2, DOK6, DPP6, DRAM1, DTX1, DUSP6, E2F8, EDIL3, EDN1, EEIG2, EFNB2, ELAVL2, ELOA2, ENOX1, ENPP6, ENTPD1, EOGT, EPG5, ERBIN, ERMN, ETV1, EYA1, F2RL1, FAM181A, FAM181B, FAM184A, FAT1, FBXL2, FCHO1, FECH, FEZ2, FEZF1, FGF2, FKBP3, FN1, FOXC2, FOXG1, FOXL2, FOXN2, FOXN3, FREM1, FREM2, FRMD4B, FSTL5, FXYD6, GALNT3, GALNT5, GARRE1, GAS1, GAS6, GDF6, GLB1L3, GLUL, GNPTAB, GPR63, GRIK1, GRK3, GUCY1A1, HEBP2, HOXA1, HOXA5, HOXD1, HRH2, ICA1, IGF1, IGFBP7, IGSF3, IKBIP, IKZF2, IL33R, JAM2, KATNAL2, KAZN, KCND2, KDR, KIAA1755, KIF13A, KIF19, KIF21A, KLHL32, KLRG1, L3MBTL4, LAMP5, LDB2, LGALSL, LHFPL3, LIMS1, LINGO1, LLPH, LOXL2, LPCAT2, LRRC63, LTA4H, LXN, MAB21L2, MAGI2, MAGT1, MAP3K1, MAP3K15, MARK1, MBNL2, MBOAT1, MCF2L, MDM2, MEF2C, MEGF11, MFSD1, MGAT4A, MORC4, MPP7, MRAP2, MSN, MSRB3, MTSS1, MXRA5, MYADM, MYEOV, MYO16, MYO5B, MYOCD, NCALD, NCK2, NEK10, NEXN, NFIA, NGEF, NIPSNAP3A, NKAIN2, NR4A2, NRAP, NT5DC3, NTN4, NWD2, NXPE3, NXPH1, OAS3, OCA2, OSTC, PAG1, PAK3, PCDH7, PCDHB9, PCP4, PDCD6IP, PDE10A, PDE1C, PDE4B, PDGFD, PDZD2, PEBP1, PEG3, PELI1, PERP, PGCKA1, PHACTR1, PHF14, PITRM1, PLCB1, PLEKHA7, PLS3, PPARGC1A, PPP1R12A, PROX1, PRR16, PRSS51, PTCH1, PTPN21, PTPN5, PTPRZ1, PTTG1IP, PYGB, PZP, RAI14, RALYL, RAP1B, RAP1GDS1, RAP2B, RAPGEF5, RARB, RASA3, RASGRF2, RASSF2, RBFOX3, RBM7, RERG, REXO2, RFX4, RGS16, RGS5, RGS6, RHOBTB3, RNF145, RNF152, RNF175, RNF217, RORA, RPH3A, RPL34, RUBCNL, SCOC, SDC2, SDIM1, SEC23A, SEMA6D, SERPINI2, SEZ6L, SFRP1, SGSM1, SGTB, SH3RF2, SHANK1, SIM1, SLC16A10, SLC1A3, SLC25A3, SLC25A46, SLC2A1, SLC2A13, SLC5A9, SLC6A11, SNX10, SNX18, SOBP, SPARC, SPATA6, SPDL1, SQLE, ST8SIA5, STAB2, STYX, SUMF1, SYDE2, SYNPO2, SYT3, TAGLN3, TBX18, TCF21, TGFB2, TGFBI, THRB, THSD7A, TLL2, TMEM170B, TMEM51, TNFRSF10C, TNFRSF10D, TNFSF18, TNFSF4, TNN, TPD52, TPD52L1, TRIB2, TSPAN11, TSPAN12, TTC1, UBE2Z, UBLCP1, VAV3, VEZT, WDR17, WDR49, WNK2, WNT16, WNT2B, WSB2, WTIP, WWC2, WWOX, ZBED2, ZDHHC11, ZDHHC11B, ZFHX4, ZIM2, ZNF560, ZNF704, ZNF835, ZNF860
